Gene lists read by software from the paper's tables and supplementary files (Rummagene). Names were converted to human gene symbols, whatever the organism studied; row order is not kept.

Genes (12): CEACAM1, CEACAM16, CEACAM18, CEACAM19, CEACAM20, CEACAM21, CEACAM3, CEACAM4, CEACAM5, CEACAM6, CEACAM7, CEACAM8
Column: elife-73330-fig2-data1.xlsx-source_data_1B-Unnamed_3
Caption: evolution, we compiled sequences of human CEACAM orthologs present in publicly available genome databases (**Figure 2—source data 1A-C**)  (a) Summary of primate carcinoembryonic antigen-related cell adhesion molecule (CEACAM) sequences used in analyses.Table summarizing primate CEACAM sequences extracted for evolutionary analyses and phylogenetic reconstructions. (b) Summary of primate CEACAM identification. Table summarizing BLAST results, genome annotation, and sequence analyses used to identify human CEACAM orthologs in primates. (c) Additional notes on primate CEACAM identification. Table of additional notes on CEACAM sequences used in analyses. (d) PAML NS sites results summary. Table of PAML NS sites tests of selection in primate CEACAMs. (e) Summary of sites identified by evolutionary analyses. Table of sites identified as evolving under positive selection by evolutionary analyses and GARD predicted recombination breakpoints. (f) References for CEACAM1 binding sites. Table of references for sites identified as contributing to CEACAM1 binding with host proteins and bacterial adhesins as well as the specific sites identified

Genes (11): CEACAM16, CEACAM18, CEACAM19, CEACAM20, CEACAM21, CEACAM3, CEACAM4, CEACAM5, CEACAM6, CEACAM7, CEACAM8
Column: elife-73330-fig2-data1.xlsx-source_data_1C-CEACAM1

Genes (10): CEACAM1, CEACAM16, CEACAM18, CEACAM19, CEACAM20, CEACAM3, CEACAM4, CEACAM6, CEACAM7, CEACAM8
Column: elife-73330-fig2-data1.xlsx-source_data_1D-CEACAM_GENE; elife-73330-fig2-data1.xlsx-source_data_1E-CEACAM

Paper: PMC8860441
